Paper: PMC9557057
Gene lists read by software from the paper's tables and supplementary files (Rummagene). Names were converted to human gene symbols, whatever the organism studied; row order is not kept.

Column: fimmu-13-1010635.nxml--Effect
Caption: like to present the processes that can affect the regulation of RIG-I-like receptors ( **Table 2**)  Factors affecting activation of the RIG-I-like receptor-dependent signaling pathwayPositiveSTINGAnkrd17RNF135TRIM25RAVER1NegativeRNF125HOIL-1LHOIPNLRX1A20TAX1BP1Atg5-Atg12
Genes (9): RAVER1, TAX1BP1, TRIM25, RNF31, RNF135, TNFAIP3, RNF125, NLRX1, STING1
